Gene lists read by software from the paper's tables and supplementary files (Rummagene). Names were converted to human gene symbols, whatever the organism studied; row order is not kept.

Genes (5): IL4 IL10 IL5 IL13 IL2
Column: v1.xml-Table_2-Unnamed_0

Paper: PMC3006008
